Paper: PMC11258656
Gene lists read by software from the paper's tables and supplementary files (Rummagene). Names were converted to human gene symbols, whatever the organism studied; row order is not kept.

Column: mmc1.docx-0-Gene
Genes (7): WTAP, FTO, METTL3, METTL14, ALKBH5, MYC, GAPDH
